Paper: PMC11469691
Gene lists read by software from the paper's tables and supplementary files (Rummagene). Names were converted to human gene symbols, whatever the organism studied; row order is not kept.

Column: mjiri-38-63.nxml-Table_2-Target_Gene_Hub_Gene
Genes (18): ACTB, AKT1, ALB, CDC42, CDH1, DECR1, EP300, ERBB2, ESR1, FN1, HSP90AA1, HSP90AB1, HSPA4, HSPA8, MAPK1, MAPK3, RHOA, UBC

Column: mjiri-38-63.nxml-Table_4-Gene
Genes (10): ACTB, AKT1, ALB, ERBB2, FN1, HSP90AA1, HSPA4, HSPA8, MAPK1, MAPK3

Column: mjiri-38-63.nxml-Table_4-Gene_1
Genes (10): CDC42, CDH1, DECR1, EEF2, EP300, ESR1, HSP90AB1, RHOA, SOD1, UBC
